Gene lists read by software from the paper's tables and supplementary files (Rummagene). Names were converted to human gene symbols, whatever the organism studied; row order is not kept.

Genes (67): MPL JAK2 SMO JAK3 KDR ESR1 FGFR2 GNA11 FLT3 MYC RB1 BRAF ROS1 AURKA NPM1 MDM2 TP53 NOTCH1 ERBB2 PTPN11 IDH2 TERT CCND1 PIK3CA FGFR3 RHOA IDH1 MYCN RET ERBB4 MAP2K1 AKT1 MLH1 EGFR PDGFRA GNAQ ATM MET PIK3R1 SMARCB1 ERBB3 STK11 DDR2 CCNE1 HNF1A FBXW7 FGFR1 GNAS APC EZH2 H3-3A CTNNB1 VHL ABL1 FOXL2 CSF1R HRAS KIT ALK CDK4 SRC CDKN2A PTEN KRAS CDH1 NRAS SMAD4
Column: 13046_2025_3440_MOESM10_ESM.xlsx-Supplementary_Table_CN_Patients-Unnamed_1; 13046_2025_3440_MOESM10_ESM.xlsx-Supplementary_Table_CN_PDX-Unnamed_1

Paper: PMC12235892
